Paper: PMC6597578 (part 1 of 3)
Source: Rummagene, which extracts columns of genes from supplementary tables. Genes are given as human symbols even where the study used another organism, and not in the table's order.

Column: 41523_2019_113_MOESM2_ESM.xlsx-SupTab2_GISTIC_Driver_Genes-Supplementary_Table_2_GISTIC_Putative_Driver_Genes_q_0_01
Caption: level gains seen on 1q, 8q, 11q and 16p; and deletions on 1p, 6q, 8p**2**  Supplementary Tables
Genes (895): ALDH4A1, HP1BP3, EPHX4, CELA3A, HTR6, HSPB8, FRMD1, DPCD, LGALS12, REXO1, SPMIP5, DYNLT2, BSCL2, H2AX, TTC36, ATE1, CALHM3, C1QL2, NKX2-3, POLL, PNLIPRP3, SLC18A2, FXYD2, QTMAN, CD3E, UBR4, KNTC1, PNLIPRP1, EEF1AKMT2, COL11A1, HTRA1, EXTL2, MGAT5, ERMARD, PAX7, MBD5, TMEM120B, MICOS10, SFT2D1, TAOK3, FRRS1, HSPA12A, PCGF6, GRK5, HMX2, JSRP1, MORN4, SMOC2, ABCD3, HYOU1, PSD, PEBP1, GPR31, FRG2B, SPRYD7, TMED5, CPLANE2, USP28, AKR7A2, HINFP, MKNK2, SLC71A1, DOT1L, AGPAT4, PLA2G2E, MGMT, PTPRE, C1orf146, CDC7, CHUK, VMA22, HNMT, ATL3, ATP5MK, SH3PXD2A, ATP6V0A2, SPATA21, C12orf43, PNLIP, TLX1, POLR2D, MYO7B, ARL6IP4, PROC, TRIP11, GPR26, NXPE1, PLAAT4, FAM53B, GBP3, MIEN1, TACC2, NECTIN1, LYPD6B, IFFO2, ZBTB16, CASP7, TUBA3E, NKX1-2, SLC35A3, GRB7, CDC14A, UBXN10, ANAPC5, ATP5MG, LRRN4CL, CD3G, NBPF3, RSRC2, POU2F3, TLCD4-RWDD3, PHF10, PLA2G2F, CAPZB, MAP3K4, BTBD16, RILPL2, R3HCC1L, UPK2, C2orf76, AMH, OLFM3, DNASE2B, ACADS, ALG14, ADRB1, NXPE2, CELA2A, FUOM, ZFYVE27, SAP130, RPF1, BIN1, SLC25A28, PPP2R2D, TIAL1, ARHGAP15, MED13L, TRIM13, C10orf88, PALMD, PRMT6, OASL, CLRN3, FBXO42, CFAP68, SLC3A2, HNF1A, BCCIP, CNNM1, SLC66A1, CADM1, AMMECR1L, PLA2G2D, PWWP2B, HS2ST1, DIXDC1, TCERG1L, IWS1, ZNF703, NIFK, SIDT2, RAP1GAP, UBC, C6orf118, PKD2L1, SH3GLB1, IL18, PCSK7, TMEM233, ADGRA2, SMPD4, C6orf120, RPL5, DPYSL4, ELOVL3, ARCN1, CALHM2, NPS, VPS33A, S1PR1, AMY1C, AACS, CXCR4, ATP8B3, AMY1B, CCNT2, COL24A1, SDHB, ALPL, ZBTB40, TLCD4, SHOC2, SC5D, FBXL15, CPXM2, BCL9L, FGFR2, IMP4, GSTO1, NDUFB1, ACMSD, PHLDB1, RAB6D, RWDD3, GYPC, FOXR1, PTPN4, STX5, GLMN, F3, NLRX1, AKR7L, VENTX, AFAP1L2, CLCA1, PSMB1, HPD, KYNU, FXYD6, ZEB2, B3GNT4, HIF1AN, PLAAT3, CNNM2, SZRD1, PDZD7, IL10RA, NPM3, KCNK18, SLC22A25, PLPPR4, DIPK1A, PDCD2, DPH5, ARHGEF4, KCNRG, MKI67, POLR2G, PXN, AVPI1, AMY2B, HMBS, SLC22A8, STAM2, PLEKHB2, ENTPD7, TSN, PLEKHM2, SHTN1, AS3MT, STN1, DIABLO, AKR7A3, ZNF664, TMPRSS5, ARMS2, NCOR2, TC2N, GATC, SORCS3, HABP2, VWA5B1, ZFTA, NOLC1, PRDX3, NDUFB8, RNF10, PKN2, GNG3, DBT, APOA4, CCDC60, DCLRE1A, KMT5A, CUTC, TCTN2, C2CD2L, RNLS, GOLGA7B, PLPP4, LAYN, SCN2B, ZBTB17, ACTL8, ERBB2, BICDL1, NFKB2, LCT, DNMBP, HIP1R, DDOST, GTF2H3, GBP2, DNAI3, CYP2E1, PRAP1, EPHA2, C11orf71, ZCCHC8, RAB35, FBXO21, GNG5, OGA, UNC119B, ACTR1A, TMPRSS13, ARL5A, FAM168B, ADAM12, FAM131C, GRIK4, NCAM1, SCN4B, TMEM177, EIF4G3, ABCB9, CFAP221, KLLN, TBX3, CWF19L1, MCAM, TRUB1, LRRC8B, HS6ST1, INSYN2A, SEC31B, ARL6IP6, FBLIM1, OTUD3, HSPB2, CCR6, PRR18, ERCC3, ADRA2A, FDX1, PLAAT5, GTF2B, ANKK1, GCN1, LYPD6, IGSF21, DACT2, MPHOSPH9, CALY, GPR148, KIF5C, PRKAB1, LRRC8C, SETD1B, LYPD1, EIF3A, CLCA2, DNAH10, TLCD5, ACADSB, ATP13A2, LZTS2, SASS6, PPRC1, HNRNPUL2, TMEM82, PPP2R1B, ALG9, DHX37, TRIM29, SFT2D3, DDX55, LDB1, SIK2, CBL, ADAM8, NEURL1, CXCR5, WBP1L, UNC93A, DDX6, KLF16, STARD3, RFLNA, SNRNP35, DNAJC16, ARHGAP20, MZT2B, GBP4, BCAR3, FAM24B, DPYD, TTLL2, RNF186, DHX32, RALB, USP2, MTG1, TBXT, ATRNL1, CLDN25, WDR74, BTBD8, INHBB, ONECUT3, OAT, HPS1, PLET1, CLIP1, HPS6, DUX4, GCLM, PAOX, CCDC172, MSI1, ERLIN2, TMPRSS4, ZDHHC6, KIF17, TRMT13, SCD, MTF2, PLPPR5, BBIP1, TEX36, POTEE, RNFT2, HMX3, PYROXD2, DLL1, DR1, LIMS2, FAM120B, PRKN, REXO2, CRTAC1, MMADHC, R3HDM1, POTEF, PLA2G1B, NSMCE4A, PDE10A, RNF26, OAF, XPNPEP1, CCDC18, BTRC, SMC3, TESC, GBF1, CTRC, TBP, TUBGCP2, RPAP2, ZPR1, SFXN3, DBI, KDM2B, DLAT, INPP5A, BNIP3, ZW10, CFC1B, COX6A1, PNMT, VWA2, TMEM223, NT5C2, RNPC3, OGFOD2, CPSF2, ZNF511, CRYAB, AGL, SRRM4, PADI6, LHPP, FANK1, CCND1, HCAR3, GBP7, DENND10, TMEM25, VPS37B, BTG4, FOXI2, GPR88, MAP3K2, BUB3, SLC25A34, PDCD4, PITX3, ACSL5, SH2D5, PLAAT2, WDR27, SEMA4G, PTS, RPLP0, PACRG, ACVR2A, SFRP5, AMER3, SPRING1, C10orf120, C1QTNF5, DUSP5, CCDC92, TDRD1, SAMD13, SYCE1, LTO1, CELA2B, RPS6KA2, AMY2A, NBL1, HOATZ, GPAM, NOS1, RPS25, FAM43B, RIF1, FAM24A, INPP5F, BRI3BP, TTC12, CYP27C1, P2RX4, SCAMP4, ZNF644, SPRN, CFAP251, MOB3A, CDC42, ARHGEF19, KAZN, TMED2, PTBP2, VAV3, MTRFR, C10orf95, ZBTB3, KIF25, LRRC39, WDR11, TMCO4, KSR2, NXPH2, EBF3, ABRAXAS2, DOCK1, ODF2L, DSCAML1, NEB, NECAP2, CAMKK2, DENR, CFAP46, PI4K2A, HTR3A, RBM20, PADI1, EFHD2, PADI4, QKI, FMNL2, EN1, HSPB7, KLHDC7A, UBXN4, LRRC27, NANOS1, SFR1, RBM7, PLA2G2C, RND3, DPAGT1, EMC1, KAZALD1, HCAR2, P2RX7, MARVELD1, COX15, NRAP, CLASP1, PTEN, SORCS1, CCDC62, UROS, SRSF9, CFC1, ARHGEF10L, BAG3, EVI5, LRRC43, MARCO, FXYD6-FXYD2, NHERF4, PLEKHJ1, LDLRAD2, SNX7, AFDN, FGF8, CACUL1, CELA3B, BRDT, TFCP2L1, PAFAH1B2, ORC4, TIMM8B, MICOS10-NBL1, ABHD17A, SLC68A1, RAB11FIP2, FBXW8, FHAD1, CCDC74B, CHRM1, NKX6-2, EIF2B1, HPSE2, JAML, KCNIP2, WNT4, AGMAT, MPC1, CEP43, APOA5, SYDE2, AP3D1, APOC3, THSD7B, GLI2, RNF34, NBPF1, LMO4, ADAT3, EPB41L5, WSB2, GBP1, TRAPPC4, CENATAC, SLF2, MXI1, GOT1, ABCC2, CIT, IFT46, C1orf52, TAF5, MPZL2, RCC2, PDZD8, SIK3, POU2AF1, WDR33, THBS2, MMP21, RBMXL1, LRRC8D, VCAM1, MAP1LC3B2, APOA1, CDA, ATXN3, KYAT3, FADD, TAGLN, INA, ENO4, LOXL4, PLA2G2A, PITPNM2, ARHGAP29, POU2AF3, SLC30A7, RFC5, FAM204A, FBLN5, PEAK3, CFAP58, PGAP3, SFXN4, SPINDOC, PINK1, VAX1, CTBP2, CD3D, CTBS, GPR39, CASP9, SDHD, PSMD9, SORL1, IZUMO4, BCO2, USP48, SMNDC1, PTPN18, GBP6, RBM43, SLC22A9, NXPE4, KMT2A, TMEM163, BACE1, RNASET2, TGFBR3, ARHGEF12, VSIG10, EPC2, TEX12, TMEM37, SPOPL, VPS11, EMX2, ZRANB3, RGS10, SLC44A3, HSPG2, MFAP2, FHIP2A, RILPL1, JAKMIP3, DDAH1, MAP3K19, SLK, RTN3, PDCD11, WNT8B, RNF214, DRC12, ANKRD30BL, SSX2IP, SFXN2, MCM6, STEAP3, PIH1D2, NKAPD1, GSTO2, LRP1B, CEP164, FBXW4, ADGRA1, CABP1, SUDS3, ABCG4, BUD13, TBCEL, UBE4A, LPAR3, ARMH3, RBM19, PADI2, NHLRC2, CLCNKB, MFRP, DNTTIP2, SPPL3, DMBT1, MZT2A, CYP17A1, TBX5, SCTR, NMI, LSM7, MPZL3, C10orf90, TTC9C, SRARP, MLEC, ECHS1, MCOLN3, HTR3B, SLC22A24, CALHM1, RNASEH2B, NXF1, TREH, ZNF326, GLRX3, PSTK, TUBA3D, PLEKHS1, CLCA4, RAB6C, UTF1, DYNLL1, DARS1, TCAP, MCMBP, SF3A2, HCAR1, ARL3, CAMK2N1, COL17A1, CNTNAP5, C11orf52, SEC23IP, GBP5, POP5, GFI1, EDRF1, TRIM8, SIRT4, PLPBP, BCL10, RTCA, CCN1, TAF6L, TNFAIP6, NNMT, STK32C, NBPF6, SLC25A24, OAZ1, GPR17, SLC22A10, CFAP43, MRPL43, SCARB1, PLEKHA1, FDXACB1, ORAI1, UQCRHL, RHOF, UGGT1, ADD3, ECE1, BORCS7, TECTB, VTI1A, SPEN, MCOLN2, TRIAP1, PAX2, GFRA1, THY1, BCL7A, PADI3, SBNO1, CCDC186, NBPF4, LINGO3, ERLIN1, TCF7L2, MORN3, DDI2, TAS1R2, ZRANB1, PLA2G5, BTBD2, PLG, SUFU, CUEDC2, HFM1, FNBP1L, MRTO4, CACNB4, PRPF40A, DLEU7, SLC37A4, TMEM185B, SLC22A6, ABLIM1, TMEM51, ZNHIT6, IKZF5, DRD2, AMY1A, CUZD1, KNDC1, CSNK1G2, ITPRIP, MLXIP, TMEM179B, POU2AF2, CDK2AP1, RAB3GAP1, COQ5, IL31, MUL1, CCDC74A, CROCC, TECTA, BLOC1S2, CPN1, PNLIPRP2, NCKAP5, NTNG1, CHST15, BARHL2, HRK, CLCNKA, ABCA4, RPRM, CNN3, LBX1, PRLHR

Column: 41523_2019_113_MOESM2_ESM.xlsx-SupTab2_GISTIC_Driver_Genes-Unnamed_6
Caption: level gains seen on 1q, 8q, 11q and 16p; and deletions on 1p, 6q, 8p**2**  Supplementary Tables
Genes (1792): GUCA2B, EXO5, HTR3D, AADACL2, STAG1, NBPF11, GBP2, NT5C1A, AHSG, ZNF697, UBA5, CADM2, ALG6, BRDT, COL16A1, GHSR, BCL2L15, PTX3, SZT2, NKAIN1, RHOC, NFYC, SAMD7, FNDC7, TCTN2, AMOTL2, NEK11, SELENON, AKR7A2, SELENOT, NUDC, ZFPM1, AMIGO3, CCDC80, RSRP1, LDLRAD2, MCOLN2, PKN2, WDR82, NUDT16, CASR, RAP1GAP, FHIT, SBNO1, PRKAB1, MFSD1, L1TD1, GSTM1, ZMYM1, TTC4, HMCES, SPAG17, CITED4, MIER1, ZMYM6, PFKFB4, WDR47, B3GALNT1, CLDND1, GBP1, COL6A6, PPM1L, SLC16A1, CPOX, PARP3, UCN2, ECHDC2, MCM2, TRIM59, P2RY12, FAM86B1, ATP1B3, BMP8A, AMY1B, CCR2, GOLGB1, IMPDH2, FAAH, COQ5, ADORA3, CRYBG3, RMP64, LUZP1, EP400, INKA2, STX12, PROK1, PAFAH2, NR1I2, ANGPTL3, ABHD10, BSN, KSR2, CYP4X1, PDIK1L, AKR1A1, CD52, PLPPR4, AGBL4, KDM1A, NDUFAF3, FAM3D, HTR3E, ST6GALNAC3, AMY2B, F3, DZIP3, ALCAM, SLC16A4, TCAIM, NGF, LEKR1, PRAMEF6, PSMD6, IQCF2, NDUFB5, GPR160, IFT25, KHDRBS1, CD200R1, CSMD2, SUDS3, CACNA2D3, C1orf162, LIX1L, RPL5, THPO, STAB1, TMEM132D, TNK2, ATP5PB, MITF, KMT5A, CC2D1B, FMO5, PPCS, SLC30A7, NISCH, ZNF589, ZNF691, BCL9, IGSF10, RYK, GPR3, SCP2, NRAS, CNTN3, FRRS1, SRRM1, ROPN1B, P2RX4, CLIC4, MAN1A2, MYCL, CCDC191, NIT2, GNL3, CCDC92, KBTBD8, ALG3, LEPR, NPRL2, KLHL6, MAB21L3, NEK4, SGIP1, RSPO1, PINK1, DYNLL1, PDZRN3, SYPL2, ZNF593, WDTC1, SYDE2, NBEAL2, STIL, FUCA1, NEGR1, CSPG5, PTPN22, KIAA1143, DHX37, COPG1, ANAPC5, ZBTB38, NKTR, UMPS, CDV3, PARS2, SNRNP40, CD80, ACAD9, EAF2, MBNL1, CAMKV, HFM1, E2F2, SEC22B, GP5, BACE1, GBP3, PCBP4, MSL2, RNF11, DHX30, XKR8, SLC25A26, COMMD2, AK5, LRRC41, ESYT3, UBXN11, CELSR3, ERI3, TRA2B, GTPBP8, TM4SF4, MCOLN3, PLA2G2F, WARS2, HPCAL4, PXK, MANEAL, NPHP3, FABP3, KLHL40, BCL6, P3H2, SHOX2, CACHD1, POGLUT1, IL17RB, TNNC1, NME6, ST3GAL6, ZNF605, IGSF11, UROC1, HCAR2, STX19, ZSCAN20, SSR3, A4GNT, TFG, SPATA31A5, CD2, SNRNP35, S100PBP, LIMD1, CD53, PSMD9, PARP14, EPHA6, TRIM42, GLT1D1, GFI1, RHOF, SRRM4, ITGA10, PXN, ANKRD35, BTBD8, ZC3H12A, C3orf22, PNRC2, TMEM170A, PDIA5, ZNF80, TAOK3, KDF1, PADI1, PAQR7, FNDC5, YIPF1, GBP5, HTR1D, ZIC4, PUM1, AUNIP, RFC4, YBX1, TBC1D23, RBM15, CCDC24, PXMP2, ODF2L, SFPQ, STPG1, SYF2, ZBED2, RSBN1, MECOM, RSRC2, NFKBIZ, RPLP0, ZNF10, NBPF15, DCUN1D1, H1-8, BTLA, OR5K3, ECE2, C1orf87, TIMMDC1, RPP14, B4GALT4, BTF3L4, TMEM45A, FOXE3, DCDC2B, TMEM69, FCN3, IQCF1, COL8A2, PPP1R2, SLC71A1, ITIH4, PIGK, PTPN23, OVGP1, VPS8, CADPS, GRM2, CGGBP1, ZKSCAN7, AHDC1, GCN1, GNAT2, ABI3BP, OR5AC2, ADAM30, GTF2H3, GNAT1, KIF2C, MEAF6, ROPN1, DNAH10, OR5H15, PLAAT1, COL9A2, DZIP1L, CDC20, KLHL18, HYAL2, ID3, ARGFX, POLR3GL, CLDN1, EVA1B, TAFA3, PAQR9, SYTL1, ARID1A, HNRNPR, TOPBP1, PUS1, ZFP69, PTEN, MYCBP, CAPZB, EPHA8, ARL6IP4, ZNF326, COA7, CBLB, TMEM41A, TGM4, TAF13, RBM6, GPR62, AGO4, MSI1, USP17L2, PHF7, GOLIM4, HSPB8, WSB2, RABL3, PRPF38B, MST1R, NCOR2, HSPBAP1, AHCYL1, TMEM115, PIK3R3, HOOK1, ALPL, LEPROT, ASB14, GRK7, CLCA2, CEP15, C1QC, TM4SF18, CNKSR1, VPS37B, CDK11A, PLOD2, EFCC1, DNAJC19, PDE12, UROD, GNB4, EFCAB12, STXBP5L, CIP2A, KLHL27, AMIGO1, RAP1A, TMEM44, KIAA0319L, DAB1, PLPP3, MBD4, IFT122, RAVER2, NBPF20, C8B, SPCS1, SLC41A3, TRMT13, TTC39A, TF, KCND3, KY, TAF12, CAMK2N2, C1orf141, SFN, PALMD, TM4SF1, A3GALT2, STK40, FYB2, ZPLD1, GPSM2, GJA4, CLCC1, GPHRB, DENR, USP13, RAB3B, P2RY13, HEYL, ABHD5, MRPL47, MRPS22, RPL29, SASS6, RBM19, ZDHHC18, SIDT1, ABCD3, USP19, CYP4Z1, CYB561D1, SRSF11, CMPK1, SLC2A14, ATPAF1, CROCC, CCK, CNN3, ERC2, DPPA4, FGGY, NCKIPSD, CCDC51, ARF4, STXBP3, CTBS, SOX14, CCR3, OSTN, NLGN1, GPHRA, CLSPN, PDCD10, MUTYH, CLCN2, MLF1, P4HTM, MAGOH, EIF3I, TCEANC2, EOGT, HCRTR1, KPNA4, RCC2, PGAM5, ARHGAP29, ARMC8, MUC13, PTAFR, MED8, RRAGC, CPN2, GPR88, DNTTIP2, MROH7, P2RX2, SPINK8, ECE1, LPA, MUC20, PTGER3, APOA1, SPRING1, DMBX1, BEND5, DPH2, SEC62, DOCK3, C1orf94, NEDD4L, GMPS, GPN2, KIF15, ATG4C, HTR6, ZBTB11, AADAC, PLSCR2, AGTR1, OR5K4, KPNA1, DPH5, MED13L, MCCC1, SLC7A14, RNF115, CDA, ST6GALNAC5, ZCCHC8, GPBP1L1, FNBP1L, TAS1R2, TMEM89, ORC1, ANO10, HYAL1, RAD54L, JUN, BICDL1, TMCO2, HENMT1, SLMAP, OASL, MOV10, ASAP3, CHDH, C3orf38, HPDL, SLC9A1, SIKE1, B3GNT4, FHL3, GLMN, LSAMP, TOE1, IFI44, RIMBP2, DUSP7, CYP4A11, CPB1, TGFBR3, SLC15A2, ERBB2, PTH1R, HACD2, HYAL3, ELP6, SMPDL3B, RIMKLA, TMEM54, RCC1, INPP5B, RTP2, IL20RB, CDC42, EIF4G1, AK2, TRAT1, ZNF662, PRAMEF4, ZBBX, GNAI3, SLC6A17, DNAJB8, SLC5A9, PTBP2, SMC4, KANK4, POLR2H, DPPA2, KCNA10, LRRC43, PPP1R8, MTRFR, DHX36, OSCP1, LSG1, SLC6A20, BSND, PRICKLE2, CYP4B1, CFAP44, PCSK7, CLCA4, UBE2U, IFI44L, CCDC71, RHO, SLC15A4, RIOX2, RILPL1, AMPD1, CHCHD6, CHFR, GDAP2, ZNF148, CCDC12, GIPC2, ZNF502, RUNX3, TFDP2, C1QA, CCDC39, SLC1A7, FUBP1, TXNRD3, DIRAS3, LDLRAP1, CD86, LARS2, IL17RD, VGLL3, IHO1, SRSF9, C1orf216, SEC22C, HES1, EFCAB14, HMGCS2, PBRM1, ROBO2, CATSPER4, CPT2, UBC, TMPRSS7, DAG1, EPS8L3, MMACHC, KCNMB3, MAPKAPK3, SPATA31A7, LPAR3, MIX23, HP1BP3, ANKRD13C, C3orf62, COX17, GPX7, N4BP2L1, ITGB3BP, TRAK1, FAM76A, PTCH2, COL8A1, PPT1, CHRD, FOXJ3, FYCO1, ELAPOR1, SMAP2, NOC4L, WDR77, EXTL2, CEPT1, SLCO2A1, QRICH1, PIK3R4, C1QB, LRRC8B, MRTO4, EIF4G3, ADGRL2, CIT, GPR87, DDAH1, ZNF595, GPR61, PDZK1IP1, MON1A, NME9, LRRC2, CEP63, GTF2B, CCDC13, CHMP2B, TRPC1, DEFB134, LRRC39, ALX3, CELSR2, ARHGEF10L, KNTC1, GBP6, SYNPR, ATP11B, GMPPB, ST6GAL1, MB21D2, EBNA1BP2, MAN1C1, MKNK1, ZCCHC17, KLHDC7A, CIMAP3, ZNHIT6, ADPRH, MCF2L2, ABHD14B, POU1F1, NASP, GSTM4, RNF13, GATC, YEATS2, TTLL7, CTPS1, PRAMEF2, USF3, HMGCL, USP24, DOCK7, HRK, ALG14, LYZL4, IL12A, SLC9C1, C1orf146, ANAPC13, SEMA5B, IL22RA1, MED12L, TSPAN2, APOC3, TNNI3K, MFN1, RLF, RBM8A, CASQ2, FOXD2, HRG, TBX5, ZNF26, STIMATE, ZNF84, THRAP3, EPHX4, CHST13, PADI3, HSD3B1, SETD2, AMY2A, SYCP1, ACOX2, PRPF38A, RNFT2, GNG12, SDC3, TBX3, LRRC34, NAA50, GPATCH3, GATA2, FEZF2, LRRIQ3, SLC30A2, LAMP3, TMEM167B, PLSCR1, NEXN, LRRC7, SMIM12, IMPG2, ABHD6, CRYZ, LTF, CCDC14, ADGRG7, PLCH1, SYT6, SI, ZXDC, PITHD1, MGLL, MAP4, NXPE3, SLC49A4, FBXW8, GALNT9, SLC6A9, PLXND1, CHIA, TAFA1, EIF4E3, DNAJC8, CP, GPR15, PDXDC1, PLXNB1, PIK3CB, ERMAP, RFC5, IPO13, RHCE, CNR2, FZD10, EPHB3, MLXIP, CSF2RA, CIMAP2, LIPH, DYNLT4, ZNF35, OR5H6, GTF2E1, NTNG1, RIMS3, RETNLB, IFT80, ACOT11, LRIG1, XXYLT1, MATN1, EPHA3, PLA2G2D, PPIE, UTP11, PRSS50, UBL4B, GLT8D1, ZSWIM5, PRMT6, YRDC, TAFA4, POLQ, CYP4A22, LAMTOR5, KBTBD12, HS2ST1, PHTF1, RCAN3, MRPS15, ZDHHC23, DLGAP3, SLC33A1, ACAP2, FGR, SENP2, CDC25A, SHQ1, GRIK3, LAMB2, HCAR1, DDX55, DNAI4, PTGFRN, NMNAT3, GXYLT2, SUCNR1, IQCJ, DEFB130A, IQCB1, GP9, NBPF10, SCMH1, NSUN4, MIGA1, CFAP251, LRRC58, TNIK, PTPRG, PROS1, IP6K1, OR5K1, MRPL37, SFSWAP, SLC35D1, NOTCH2, RTP3, MUL1, IL31, RNF220, MRAS, SNX4, ZNF639, SLC25A24, ZNF445, ZNF197, SACM1L, HGD, TRIT1, COL24A1, VCAM1, MISO1, BCL10, DDX20, MORN3, VANGL1, CFAP92, IQCC, DR1, TMEM132B, CCND1, EPS15, PODN, TACSTD2, PARL, SCHIP1, DMAP1, AGO1, ULK1, DRAM2, CAP1, TIPARP, IFRD2, KDM2B, IL1RAP, CDCP2, SELENOK, GAP43, USP48, PSMB2, RAB35, B3GNT5, NCDN, NSUN3, ZBTB47, UBA7, ITIH1, NOS1, C3orf18, DNAJB11, LRRC40, NBL1, PTP4A2, CAPZA1, BFSP2, PLD1, UPK1B, TAL1, TREX1, PHACTR4, SLITRK3, CD200, TINAGL1, U2SURP, SFMBT1, SRPRB, LURAP1, GPR27, HPD, PLA2G2A, YARS1, NECTIN3, ACP6, ZNF268, DIO1, PLSCR5, MST1, SH2D5, NCK1, GALE, FOXL2, USP33, BCAR3, CLCA1, OPRD1, CRYGS, DNAJC6, EXOSC7, ATP6V1A, SERINC2, PLSCR4, NFIA, UQCRC1, MYSM1, ELOVL1, ARL14, TESC, LRRC31, WASF2, MAST2, SERPINI1, MYLK, ACP3, TIGIT, USP1, OSBPL9, TMEM200B, FAM43B, MFAP2, FOXP1, EIF2B5, FGFR1, ADGRB2, CHST6, PPP4R2, SCARB1, TLR9, EIF5A2, GBP4, CLDN11, MME, GADD45A, RAB42, PRKAR2A, IGSF3, MAGEF1, ACTR8, VAV3, KIF9, RBM5, LMOD3, TMCO4, THOC7, CTTNBP2NL, OGFOD2, RPL39L, LZTFL1, AMY1A, EDN2, HEMK1, GJB3, DCP1A, DNASE1L3, ROBO1, CCR5, ERICH3, RUVBL1, POC1A, FLNB, ACADM, CSDE1, FAM43A, KNCN, HMGN2, PODXL2, DHCR24, ZNF140, SLC12A8, DNAI3, PSMD2, ATP6V0B, TENT5B, GYG1, CPA3, SCAP, SH3GLB1, NR0B2, CCRL2, AIRIM, TBX15, C12orf43, PLA2G1B, TMED2, DNAJC13, CRYBG2, PEX5L, TMEM125, MPL, RNF19B, PPIAL4A, PTPRF, HIPK1, GFM1, RPS6KA1, TYW3, LHX8, P2RY14, RILPL2, RBP1, TRH, FPGT, RHOA, TRIAP1, CCDC28B, OLFML3, TMEM39B, RAB43, TPTE, KCNMB2, TP63, SERBP1, ADIPOQ, RBBP4, ABTB1, HSD3B2, CACNA2D2, NUDT17, SHISA5, OXCT2, LSM10, PDE4DIP, FBXO40, TSLIG1, CTH, ARHGEF26, MECR, VTCN1, MYL3, NBPF1, ILDR1, RPAP2, AMPD2, DNALI1, BAP1, HPCA, PRAMEF7, RPN1, VPS33A, SERP1, TRAIP, NAALADL2, CEP70, CCDC50, USP4, MRPL3, COX6A1, OR5H1, DENND2C, KDM4A, CFAP57, ATP13A3, MUSTN1, TXNDC12, ARTN, MLEC, LXN, PRAMEF8, FGF12, REG4, GSTM5, ZIC1, TMF1, CD58, WDR5B, OSBPL11, CELA3A, BMP8B, GRAMD1C, QTRT2, ZNF683, CD96, DALRD3, STX2, KLHL24, GPR156, BCL7A, PEX11B, TMEM120B, SLC9A9, PRKCI, SAMD13, ZMYND12, SPATA16, TEKT2, PADI2, BARHL2, TAGLN3, RPA2, POP5, COL6A5, ELAVL4, MNMIP1, RNF34, CPNE4, TASOR, FRY, ACTL8, PSRC1, JAK1, SLC35E2B, MAP3K6, C8A, KCNC4, ZNF684, TFAP2E, KCNA2, ACTL6A, ACY1, TMEM39A, TMCC1, TPRA1, ZMYM4, ARL17B, CLDN19, MANF, HJV, RNF7, IL12RB2, AMY1C, KIF17, SEMA3F, ZNF718, ZMPSTE24, CCN1, RPF1, FXR1, ABCC5, GPR171, OR5H14, EXTL1, LRRC37A, RTCA, RTP1, HLTF, CCDC62, MORC1, FRMD4B, TRIM62, CYP8B1, DYNLT5, NDUFB4, ZYG11B, KNG1, ATP5IF1, PLXNA1, DBR1, SLC35G2, LRTM1, RPL22L1, HIGD1A, HDAC1, SERPINI2, GSTM3, TNFSF10, HNRNPCL1, RFLNA, PHLDB2, AKR7A3, ADCY5, ATRIP, PADI6, MAP3K13, OMA1, CD164L2, VEPH1, MED18, PPIH, TMEM42, EVI5, TTC22, SEC22A, RAP2B, KALRN, SH3BGRL3, LRRC42, TXNIP, CDCP1, SST, ATXN7L2, LTO1, AP2M1, COL7A1, SS18L2, SIDT2, ATR, CACNA1D, PROK2, OR5K2, EEFSEC, DPYD, LRRC15, C1orf52, AMT, PCOLCE2, INKA1, CABP1, TUT4, MTFR1L, TMEM158, THEMIS2, PAX7, TMEM61, FSTL1, LNP1, LRP8, CAMKK2, WNT2B, TRNAU1AP, ANKLE2, UGT2B28, CLSTN2, TKT, CMSS1, HYI, KLF15, TRIM45, SLC25A20, EPHA10, GNL2, NCMAP, C1orf50, ROR1, CHRFAM7A, IFNLR1, SEMA3G, C1orf210, TMEM108, KCTD6, DIPK1A, ETV5, ZNF664, UNC119B, LCK, LMO4, SF3A3, GRHL3, IQCF3, FAM151A, BRCA2, HPS3, RAB7A, ZBTB8A, PSG11, DNASE2B, TBCCD1, GLYCTK, ZNF644, TMA7, TRIM33, AGO3, NT5DC2, PLPPR5, PRDX1, KYAT3, CZIB, GMEB1, ECT2, PLS1, APEH, ZNF436, NSF, P2RY1, NECAP2, TIE1, PRKAB2, ZMAT3, PFN2, HECTD3, EIF4A2, TMEM222, ATP1A1, MTF1, PIGV, EPB41, KLF17, AGL, CCDC17, EIF2A, POLE, GNG5, GBE1, MYNN, CD47, DCBLD2, MAP6D1, ZBTB40, POPDC2, TM2D1, CNBP, RAB6B, DIABLO, TEX264, ARHGAP31, RNF214, DEPDC1, CFAP20DC, GNAI2, BBX, SPICE1, ATG3, RRP9, NMD3, GPX1, PRKAA2, RNF123, HHATL, LIN28A, AKNAD1, IL23R, MFSD2A, CD101, WDR3, NBPF3, SLC2A2, MYH15, MSH4, MUC4, CYB561D2, HTR1F, OTUD3, EMC1, CELA3B, SLC2A1, NHSL3, ACADS, PIK3CA, RABGGTB, NHLH2, PLA2G2C, GNB1, P2RX7, IP6K2, OPA1, CCDC18, ST7L, TESK2, CD160, PTGFR, LRRC37A2, ITIH3, POU3F1, SLC44A5, SPSB4, FNDC3B, GABRR3, CFAP91, SLC44A3, SORT1, SHOX, DMRTA2, CHST2, ASTE1, ZZZ3, SUCLG2, TRAPPC3, PPP2R3A, KCNA3, MICOS10, POMGNT2, CD200R1L, ALAS1, ANKRD34A, RFT1, WWTR1, MAP7D1, PDE4B, MACO1, SESN2, NDC1, FAIM, APPL1, YTHDF2, C1orf122, MASP1, GCLM, IGSF21, MARCKSL1, CTNNB1, ISY1, RNF10, GUCA2A, TSPAN1, CCDC60, EPHB1, MYOM3, TSHB, SIAH2, SLC25A36, DCAF1, P3H1, PLA2G2E, PHGDH, TMED5, RASSF1, SSX2IP, ZNF501, ABCB9, CHD1L, SPTSSB, PTPRU, CSF1, GSK3B, PATJ, ADGRD1, CDKN2C, ZNF660, FAM107A, CLIP1, RAN, ZFYVE9, EFCAB7, TMEM53, FAF1, RNF186, MTF2, LDLRAD1, HMGB4, RBP2, RHD, CDCA8, BEST4, NIPAL3, SPOCD1, DBT, PADI4, SLC38A3, RUMY2, DENND6A, DNAH12, KTI12, SOX2, ALS2CL, SLFNL1, ZBTB20, NCEH1, PHC2, LRIG2, AACS, TMEM59, DHFR2, KANSL1, SLC22A15, ACTRT3, SLC26A6, ZMYND10, TTF2, ATXN7, SLC35A3, KCNAB1, PCSK9, HIVEP3, PPM1J, GJA9, GPR149, PRKACB, RAD54L2, FOXD3, APOD, SNX7, MACF1, FBXW12, DTX3L, ABCF3, RTP4, B4GALT2, GJA5, ADPRS, CYP2J2, PPM1M, ARL6IP5, TSSK3, WDR6, SMARCC1, SRSF10, UQCRH, RARRES1, STRIP1, GUCA1C, IFT57, CLDN16, SIRT4, CCR9, TEX55, DDX51, TRIM63, GJB5, CCDC54, DVL3, NICN1, PHC3, SSBP3, MPHOSPH9, TARP, SPATA6, ATP2C1, SLC22A3, NDUFS5, LAPTM5, PDHB, EYA3, ALDH1L1, ADAMTS9, BSDC1, DNAH1, CSF3R, EEIG2, CLRN1, EIF2B3, DDOST, PLA2G5, CAMK2N1, BOC, ATP13A4, FILIP1L, LETM2, ITGB5, GJA8, HTR3C, AKIRIN1, KPNA6, CISH, PITPNM2, RPE65, CSTA, ZRANB2, ABCA4, SLC35A5, COPB2, LPP, RBM15B, RYBP, SDHB, XRN1, FAM110D, ARL13B, PIWIL1, PDZK1, TMEM207, ZNF654, ASB17, HCLS1, UBR4, ZNF362, SVBP, ARHGEF3, TMIE, CLEC3B, SENP7, CEP97, LRRC8C, FAM167B, TENT5C, FETUB, PABPC4, TOMM70, LRRC8D, ATP13A2, HIP1R, DIPK2A, EPHB2, GK5, HAO2, LSMEM2, FAM162A, PEBP1, HSPG2, PRAMEF10, POMGNT1, STMN1, SPPL3, ARIH2, ERICH6, UTS2B, ABHD14A, RPS8, TCTA, HHLA2, DNAJB4, SYNC, TXLNA, TRMT10C, CRLF2, PXYLP1, XCR1, GBP7, ELOA, PRKCD, ZFP69B, IGF2BP2, PIAS3, BRI3BP, ACAD11, CEP85, PAFAH1B2, ATP13A5, TP53TG3, PLCXD2, LYPLA2, GLIS1, LRIF1, RWDD3, TSC22D2, VIPR1, SRSF4, UBA3, DMRTB1, HEG1, CFAP100, CXCR6, HCAR3, NRDC, H1-10, CDC7, GCSAM, SNRK, TBL1XR1, SNIP1, SEMA3B, TUSC2, PLA1A, MYBPHL, AP4B1, CHI3L2, GJB4, DENND2D, HESX1, PCCB, CCNL1, ZDHHC3, SPATA12, ARL6, EIF2B1, TTC14, TWF2, ST3GAL3, PLK3, TMEM50A, COL11A1, DCLRE1B, DHDDS, PRR23E, MMP17, MAGI3, PARP15, RPL24, UBXN10, BCAS2, SEC61A1, POLR3C, SKIL, RNPC3, WLS, ARL17A, ULK4, TLCD4, TAGLN, RPL11, TMEM234, SLC66A1, DRD3, WNT5A, OR5H2, CDC14A, WNT4, OLFM3, CLDN18, WDR49, MOB3C, NBPF14, BCHE, AKR7L, EHHADH, TCEA3, IFI6, PSMA5, ADGRL4, MAGI1, CCDC66, FAM131A, TPRG1, HNF1A, SPATA1, FBXO21, ATP6V0A2, CRIPTO, RHBDL2, CCR1, KCNQ4, GOLGA3, C3orf52, PEF1, KLHDC8B, ORAI1, PCNP, RASA2, GSTM2, INSL5, PARP9, CAMP, CDK2AP1, PGM1, RSRC1, SLC2A3, DGKG, ALDH4A1, NADK

Column: 41523_2019_113_MOESM2_ESM.xlsx-SupTab4_Diff_Exp_Genes-Unnamed_7
Caption: level gains seen on 1q, 8q, 11q and 16p; and deletions on 1p, 6q, 8p**2**  Supplementary Tables
Genes (669): TRAF6, RAB26, PAQR4, FGF12, NBEAL2, JAM2, MXD1, RPL27A, DDB1, SLC2A4RG, ICA1, RORA, ITPRIPL2, EBPL, INF2, REXO1, MAFB, MCEE, F12, DDX47, ALDH1A1, CTSK, PRRT2, GDI1, MBIP, PSMG2, DPP9, PRC1, SLC35H1, SDCBP, CEP350, AGO2, ZFP36, SYCP2, EIF5, NUBPL, PTPRE, EMC6, TPX2, KIFC1, CGRRF1, C1QBP, ZFP91, ASPM, TRIM52, DDX3X, ZMYM3, PRR12, GYPC, DOP1B, DSN1, TUBB4B, NFIC, THAP11, PCDH18, DET1, LIN9, S100P, SPTBN1, SORCS1, CDKN1B, METTL5, AP2M1, IGFBP6, STK11IP, GPNMB, AURKA, NPRL3, ILKAP, ZBTB40, SLC30A7, L2HGDH, SLC25A43, RGS2, KIF15, MTUS1, SLC25A26, MRPS18C, LRRC8E, SERPINB1, GNL3L, POC1A, TMEM123, OXA1L, SMAD4, RUSC1, SUSD3, CEACAM5, CEP112, B3GAT3, CASZ1, ADCK1, PSRC1, EVI5, IL1B, HOOK1, FBXO17, SPARCL1, ZBTB17, SNX7, ILF3, ZNF341, FOXM1, CD58, GSK3B, DUSP11, VPS4B, GMCL1, TOP3A, UFM1, IRF3, FUS, CNIH2, DCBLD1, PCDH17, PLPP1, TMEM14C, PRKRIP1, GNA11, TMEM222, HLA-DRB4, CHPT1, OAT, PAFAH1B3, ZNF618, FOXO1, PTGER3, NSD1, PLK1, MCU, IAH1, DENR, NDE1, ARHGAP11B, DEFB123, THOC2, ORC6, ARPC3, EEF1B2, PHF11, MAPKAPK2, ZNF580, SLC25A37, BRD3, TPM3, FAM110A, UXT, SAMD10, RERG, DLGAP4, SYNJ2BP, ICA1L, TRIM46, ENTPD5, PIP5K1B, HES6, DMD, C1R, RECQL4, PNPT1, TRAF5, ZNF264, DTWD1, RAX2, SFMBT2, MAP3K20, ITPRID2, RPS17, ZER1, FBN2, CUX1, RRBP1, INO80C, UBE2G1, GSN, ATOX1, E2F2, AKT1, CFAP44, GPC5, IRS2, CFH, CPVL, MBD6, LMNB2, PTPN2, EIF2AK4, UHMK1, SAP30BP, PPP2R1A, LNPEP, UBE2D2, PPA2, CKLF, HCN3, TRAK2, STIL, MGAT4B, IPO9, VEZT, SAMD1, SPIRE2, SFT2D1, LRRC45, TUBB6, SIDT1, ID1, FBXO7, MS4A7, PI16, MKNK2, SLC2A12, CENPF, AP2S1, TSPAN17, HBB, TGFBRAP1, SLC25A3, CHST1, PYCR2, RNF13, MFAP4, UBE2C, SLC25A51, CARS1, PDGFRA, RNPEP, CLIC2, MYT1, NOXO1, WDR45, NXPH1, RPS6KA3, PMP22, HACD1, GZMK, PPP2R3A, RPL38, ATXN3, SLC30A5, INO80E, RAB3IP, TBC1D24, TMEM60, NR2C2, ACADM, LSP1, DYNC1H1, CSTB, SLC30A4, UBE2E3, ATG10, TM2D3, CNRIP1, FCER1G, CDC25C, MBOAT2, LONP2, SRPX, S100A4, EXO1, ZNF430, ISCU, GPI, OGN, MORC2, POGZ, UBALD1, SLC39A3, EMP1, GAS1, CD52, SNCA, LAMTOR3, OSTC, EVI2B, DAAM1, IL7R, CDCP1, EGR2, SELE, DENND4C, GLIPR1, THOP1, GPR4, KYAT3, TMEM181, SYPL1, HOXD12, WHAMM, PRRC2A, DUSP1, TSPAN7, GFUS, TBX2, HNMT, TATDN3, RNF40, FYTTD1, TAOK2, GGPS1, CPQ, RBM12B, YTHDF1, CREG1, KRT15, BARD1, UGGT1, ACER3, ECM2, RAD54L, DNASE1L3, GAS2L3, DPP7, PPARD, PGP, TMEM151A, ALDOB, KLRB1, DUSP8, CAPN9, PDGFRL, MSMB, PLPPR2, ZNF827, RDX, HJURP, LIPA, UBE2S, PLEKHA1, CTNND1, PNMA3, ANXA5, F3, ATP5PO, PPP2R5E, PLXNA3, FGF23, LPGAT1, YAF2, MPEG1, FXYD1, MITD1, PROM2, MIDN, SCAMP4, RNASE4, SELENON, NEK2, CENPM, VASP, ATP5F1A, RGS10, OCIAD1, ADAM8, AKR1D1, DCN, PRNP, KIF2C, NCDN, RPAP2, CCDC59, WTIP, MAP3K13, THOC7, TRAF2, ZNF541, CDC20, VPS41, POLQ, FCER1A, ARL2BP, ETS2, EIF2B5, FOXP1, HBP1, PIP4K2B, CCN1, TACC2, SLC44A1, COMMD6, CTAGE4, BIN3, WDR18, NUCKS1, C1S, STX1A, NFKBIZ, MCUB, PIAS4, TTC14, PPFIBP1, AGL, PLEKHB2, PBX1, DMWD, ACKR1, PBK, MGP, ZNF148, APRT, RABIF, NFASC, LYAR, LCOR, SUMO3, FOXD4, CELF2, ANKRD13D, DPM1, ABCB9, DNAH7, AGPAT2, CCS, PDHX, BTG1, PRPF19, ITM2B, ATP6V0C, FILIP1L, RNF213, PTPRA, PIGY, LAMA2, OMD, RIMKLA, SELENOP, SBNO2, MAX, TLE5, KIF1B, CDC25A, SHCBP1, CDCA2, PKMYT1, TSC22D3, ANKRD36, SNX29, ATF3, HLA-DRA, NOC4L, CCL3L1, CD69, NAT14, ANGEL2, JCHAIN, MXD3, SFRP1, WWOX, ANKRD30B, BUB1, NTNG1, ZDHHC24, CCT7, TMEM132A, CHMP1B, RPP25, TMEM126B, OGDH, PPP6R1, PTGS2, TSC2, DPT, PHF20, BIRC5, OTUB1, TROAP, OPA3, BTG3, ARMCX2, ASF1B, RBM39, EEF1AKMT3, RPS6KL1, NGDN, CCNB1, RPS5, MED30, PTGR2, NVL, FOS, MAT2B, ANKRD12, ZGPAT, GEM, SIPA1L3, ZNF486, STEAP1, ARFGAP1, BIK, FBXO32, CDT1, FBXO8, LILRB1, FOSB, RASD1, MRPL55, CRTAP, EGR3, VAPB, AHDC1, GPR183, ETFRF1, TBC1D31, XYLB, TACC3, EIF3M, HBA2, HOXC9, TUT7, ZNF600, CASP7, FKTN, SLFN13, WDR62, ANTXR2, ATMIN, MAP4, PTPA, REXO2, MARK2, DNAJB12, KIF20A, ADAT3, SLC44A4, SMN1, HSD17B11, GTF3C1, MYL12A, SAE1, SH2D5, SRGAP3, LIMCH1, MAGT1, DROSHA, PPP2R2D, N4BP2L1, PIGX, HERPUD1, CREB1, ZNF296, GABARAPL2, PGM5, NADK, CD86, SPC24, BAG6, SBK1, SGTA, ANXA1, CRYZL1, RNASE6, CALML4, CNST, EFEMP1, ATG12, SMIM11, ATXN2L, EIF4G3, CDO1, RPL18A, TMEM8B, CWF19L2, RHOC, ITPR3, JMJD1C, ATG4A, JUNB, ARID4B, LUM, WBP4, PLVAP, DYRK2, RPL34, CPNE8, PPM1B, EGFLAM, PIP5K1C, ZCCHC9, KRT23, CAPN2, PDGFD, HMBOX1, TMEM145, PLSCR4, HAUS1, PTBP1, CAVIN2, PCNX3, SRGN, SRGAP1, TCF3, DDX27, SRFBP1, EPB41L1, WDR74, ESD, ZBTB43, ZNF641, WDR24, EGR1, TDG, DPP3, MRPL43, ITM2A, CAT, VPS13C, CPA3, CLEC16A, PEDS1-UBE2V1, GALNT3, POLRMT, DNA2, SPRY1, CXCL12, NUSAP1, UGP2, RWDD3, BRI3BP, DNM2, BLZF1, DCLRE1C, PATE2, CDCA5, LARP7, POLD1, BRPF1, PCDHB9, MARVELD2, PHLDA1, SCARA5, CCNK, DGCR8, RPL9, ABCA7, CKAP2L, CNOT3, ZNF562, GTF2B, EMC9, PWWP2B, RYBP, ZNF563, MBD4, H2BC11, SYT12, CXCR4, MYC, F13A1, IFI16, TUBGCP2, TPT1, MTSS1, POFUT1, SULT1A1, CCL3, RHBDD3, MAMDC2, PPP1R10, DTL, ZFP36L2, HLA-DPA1, FGL2, BEND3, CCDC60, FANCD2, TRIB2, CH25H, ZNF786
